Gene lists read by software from the paper's tables and supplementary files (Rummagene). Names were converted to human gene symbols, whatever the organism studied; row order is not kept.

Genes (5): AFP, ALB, FOXA2, HNF4A, SOX17
Column: 41420_2026_3178_MOESM1_ESM.pdf-1-Antibody

Paper: PMC13631359
